Source: Rummagene, which extracts columns of genes from supplementary tables. Genes are given as human symbols even where the study used another organism, and not in the table's order.

Genes (1134): MSRB2, DAP3, PXMP4, PET100, UQCR10, IARS2, ALDH1L1, COX8C, SFXN4, NNT, SLC25A39, CA5B, CAT, ATP5ME, NDUFA9, KYAT3, SLC25A37, DLAT, MYO19, MGST1, RECQL4, ACSM4, AGPAT4, FDXR, MRPL47, MRPS10, NDUFB9, RPIA, NBR1, FXN, MRPL24, EXD2, ATP5PO, ACAT1, FTMT, MRPL18, TIMM10, ALDH9A1, SCO2, COX4I2, SOD1, ACAD11, MRRF, FASTKD5, ATP5MF-PTCD1, REXO2, MRPL4, RMDN1, SLC25A4, SLC25A47, PDHX, AK3, PRELID1, MICOS10, AASS, CLPP, APEX1, COX8A, MIX23, ENDOG, FABP1, LETMD1, MTIF2, POLB, SLC25A52, UQCC2, GLYAT, BAX, ATP5F1B, TXN2, SLC25A31, CKMT1B, ADCY10, CPT2, DNAJC30, SLC25A46, AK4, COA1, LARS2, SOD2, PRODH2, MRPS26, MRPL34, SLC25A29, NDUFB2, MYG1, FMC1, GATB, MT-CO2, ATP5PD, ABCD1, COQ9, ACAA1, UCP1, SLC25A45, COX17, NUDT19, NDUFB6, PYCR2, NDUFB10, METTL17, PTGR3, HINT1, MARCHF5, IDH3G, PRKN, BIK, OXLD1, CMC4, FIS1, OAT, NUBPL, FAHD1, SLC25A23, CKMT2, DHRS2, DLST, COXFA4, TIMCC, NGRN, AFG1L, ARMCX6, HAGH, AKR1B10, ABCA9, ACOT13, SLC25A40, DNM1L, HSPD1, MTFR1, METTL4, PANK2, MRPS6, DHRS1, GATD3, MT-CYB, TFB1M, HTATIP2, ATP5MG, GTPBP10, STX17, MCEE, LDHAL6B, MPV17L2, GPX4, MARS2, PLSCR3, MT-ND4L, DNA2, YRDC, NDUFA13, PPOX, TRIT1, MRPL53, PAICS, ATP5F1C, MPC1, METTL8, MIEF2, STAR, DGLUCY, MPC1L, COA5, TMLHE, TSFM, MPST, NDUFB3, RPUSD4, ATP5MJ, DCXR, HADH, MRPS11, COA4, TXNRD1, MOCS1, PTRH2, HMGCS2, OGDHL, PTCD2, MIGA2, SELENOO, VDAC3, MRPS16, MALSU1, BPHL, TACO1, ACO2, GSR, ACADM, NIT2, FASTKD4, MPC2, UQCC1, TRNT1, ARMC10, SLC25A42, PICK1, GCSH, MRPL32, TOMM20, CHCHD5, UQCRC2, EPHX2, MICU1, CHCHD4, MCL1, TMEM143, AKAP1, PISD, MICU3, OGG1, NDUFAF5, TRMT10C, SMIM8, MRPL3, ECHDC3, RNASEH1, OTC, DNAJC11, NAXE, GLS2, ALDH1B1, PRPF31, METTL15, NDUFS2, PHB2, MRPL52, SLC25A26, TIMMDC1, ACOT9, RHOT1, COX7B, MRPL43, SLC30A9, AMACR, SLC25A25, PMPCB, MTERF2, PUS1, MRPS33, ABAT, BCL2L11, GLUD1, ABCB10, CHCHD7, SLC25A53, SYNJ2BP, MRPL57, ETFBKMT, PARL, MT-ND1, XPNPEP3, GATM, LYRM1, GLRX5, PDP2, CRYZ, ACSM1, HADHA, LYRM9, SURF1, NDUFA2, PMAIP1, ACSM3, GDAP1, ACAA2, ATP5F1A, DHRS4, TIMM17A, AADAT, PNPO, CLPX, SLC8B1, PDF, NDUFV3, MUTYH, COX18, EARS2, BNIP3, GPAM, SLC25A41, MRPL10, DNAJA3, UCP3, FASN, SPTLC2, CHCHD6, QRSL1, DMAC2, CMC1, CRAT, PDE2A, HIGD2A, ACLY, SETD9, COX6B1, DHX30, CISD3, MCU, MACROD1, SIRT5, SQOR, SLC25A44, ACOT2, GLUD2, NDUFV1, MTRF1, ABCB8, GPX1, SMDT1, COX6A1, LACTB2, IDI1, SPHKAP, BNIP3L, SLC25A16, MTFMT, ATPAF1, SFXN5, NDUFA8, FH, NLRX1, CPOX, SPHK2, MRPL1, SLC25A1, MIPEP, COQ8A, MPV17, MRPS31, SFXN2, YBEY, ETFDH, SLC25A34, METTL5, SDSL, GLYCTK, C5orf63, BDH1, MRPL36, MRPL9, COQ2, NEU4, PDE12, TIMM8A, COQ4, YME1L1, OPA3, PCK2, THEM4, MTRF1L, HINT3, TIMM23, IBA57, ACOT7, ATP5F1E, LYPLA1, ACACA, NSUN4, NDUFA10, OXA1L, DNAJC28, VDAC2, SLC25A11, MRPL42, ABCD2, MTRFR, FARS2, SLC25A43, GLS, WARS2, CKMT1A, RAB5IF, BBC3, PRODH, GRPEL2, DECR1, ATP5PF, MRPL28, ATP23, NOCT, MRPL22, MRPS21, TMEM205, MTIF3, BCO2, UQCRC1, DMPK, HSPE1, ECI2, PRDX4, TIMM44, SLC25A35, MRPL12, ARG2, PTPMT1, BCKDHA, PPTC7, DIABLO, NDUFAB1, UQCR11, YARS2, SUCLA2, DMAC2L, PC, BLOC1S1, SLC25A51, VPS13D, NDUFB8, UQCC3, CISD1, MT-CO1, COMTD1, MISO1, MRPL49, NDUFV2, NAGS, MMADHC, TIMM50, MT-CO3, COX16, PHYH, HSDL2, HARS2, PCBD2, GCDH, FUNDC2, NIPSNAP1, HCCS, HAO2, ME2, ETFB, QTRT1, TOP3A, MAOB, PRSS35, ALDH2, C2orf69, AFG3L2, RFK, NDUFC2, COMT, MT-ND3, NDUFC1, SDHB, MMAA, PIF1, CHCHD2, DARS2, MCCC1, LYRM4, COQ3, CYP11B2, TOMM40, MTCH2, SIRT4, SLC25A21, MICOS13, UQCRFS1, MTFR2, ACSM2A, FDX2, POLG, PUSL1, COQ5, BCKDK, MGST3, PARS2, PRDX2, TMEM126A, CASP9, NT5DC3, IMMP1L, MTERF3, MCUR1, ME3, MRPS18C, SLC25A28, MRPL50, CHPT1, MTG2, MRPS2, PPA2, NADK2, POLRMT, TXNRD2, GADD45GIP1, ECHDC2, PRIMPOL, VWA8, RCC1L, UQCRH, ATAD3B, ADCK2, COQ8B, KGD4, AUH, IMMT, TMEM126B, FHIT, TSTD1, DHODH, MRPS22, MTFR1L, CCDC127, NDUFS5, OMA1, NME6, TIMM9, BCAT2, CBR3, CPT1C, TRAP1, NT5DC2, MPV17L, CPS1, NIPSNAP2, COX20, GUK1, NDUFA6, NUDT5, RTL10, ACSS1, NDUFS1, NDUFB4, NDUFAF2, MRPS25, MIGA1, ABCB7, NOA1, LIPT2, SLC25A32, COX7A1, NDUFAF8, ALDH3A2, HADHB, FLAD1, LONP1, MTX1, ALDH6A1, SPIRE1, SCP2, PLD6, HINT2, POLDIP2, CEP89, GFM2, STARD7, ACSM2B, AIFM3, FASTKD2, DMAC1, MRS2, ACAD8, SLC25A12, TOMM6, MRPS7, GRSF1, DNAJC19, PDSS1, GRHPR, DHRS7B, D2HGDH, PNKD, ATAD3A, COA3, MRPS34, ACADVL, CLPB, OXSM, NIT1, HSCB, COA6, ACADS, OSGEPL1, MRM3, OXNAD1, OXCT2, PAM16, MUL1, COX19, NSUN2, KMO, MCCD1, MTRES1, CCDC90B, PHB1, SLC25A10, USP30, UQCRQ, ECI1, HPDL, COASY, MRPL39, CYP11A1, ECH1, ACSS3, MSRB3, PRDX6, AGXT, RSAD1, MAOA, DNLZ, TOMM22, LACTB, FECH, PCCB, NUDT2, GPT2, RAB24, ATAD1, HIBCH, GATC, GUF1, CPT1A, IVD, EHHADH, ADHFE1, ATP5MC2, HOGA1, MCUB, GOT2, SUCLG2, SCO1, SUOX, MRPL48, ATP5IF1, MTX2, MRPS9, ARMCX2, MRPL15, FOXRED1, TMEM177, SLC25A24, PDK4, PDHA2, BCL2A1, ACOD1, RTN4IP1, HSDL1, HTD2, ATPSCKMT, PCCA, ALAS2, RDH13, ACAD9, PGAM5, TIMM8B, UCP2, ALDH18A1, ALKBH7, TRMT1, GLRX2, MTHFD2L, COA7, TFB2M, ELAC2, TSPO, SLC25A22, PTGES2, CYP11B1, FASTK, TOP1MT, PINK1, PIGBOS1, MCCC2, TIMM10B, CSKMT, MRPS5, MIMS2, PRDX3, ACAD10, MRPL17, DTYMK, NIPSNAP3B, MFF, SEPTIN4, APOO, MRPL13, PXMP2, AGPAT5, MRM2, THG1L, OCIAD2, LETM2, TRMT2B, ACSF3, ECHDC1, SLC25A33, ALDH4A1, BAK1, MRPL11, RHOT2, CRY1, SARDH, SLC25A38, FUNDC1, BCL2L1, SUGCT, TMEM14C, C6orf136, PRORP, SLC25A6, HIGD1A, TOMM20L, ARMCX1, SAMM50, CHCHD3, HEMK1, NFS1, TOMM34, BCL2L2, FTH1, DNAJC15, MRPL45, NDUFB1, NDUFS8, SDHAF1, PMPCA, DBI, LYRM2, PTRH1, MRPL27, EFHD1, COX6B2, MRPS12, TMEM11, ETFRF1, MRPS30, VDAC1, SLC25A5, BCL2L10, CLYBL, CROT, PABPC5, FKBP10, FBXL4, NUDT6, HDHD3, NDUFS3, MIEF1, C15orf61, FASTKD3, ASPNAT, MRM1, TMEM186, SFXN3, ABCD3, MTARC2, TDRKH, RDH14, ALKBH1, DELE1, SERAC1, TOMM7, PYURF, TCAIM, LRPPRC, ISCA2, MRPL55, PNPT1, DLD, ADCK5, MTARC1, SLC25A30, SUCLG1, ISCA1, CHDH, MTX3, CYC1, NDUFS4, TWNK, PARK7, NUDT13, NTHL1, HMGCL, ATP5PB, COQ10A, SPATA20, COX7C, ACSL6, MDH2, MRPL44, COX7A2, TOMM40L, SLC25A3, VARS2, AKR7A2, ATPAF2, MTPAP, TIMM21, NDUFAF7, PEX11B, SPRYD4, UQCRB, MCAT, PYCR1, PPIF, MRPL58, SDHD, GOLPH3, NUDT9, NDUFB5, PRKACA, MICU2, STOM, SERHL2, CASP3, CHCHD10, COX4I1, FAM185A, GTPBP3, ISCU, MRPL38, OXR1, NARS2, TARS2, MT-ND5, OPA1, CCDC51, APOOL, SLC25A19, SMIM20, NDUFAF3, BCS1L, ACSL1, PRELID3B, ACSM5, BCL2L13, ABHD11, AGK, IDH3B, SDHC, CYP27A1, GSTZ1, ANTKMT, ACACB, SSBP1, PDHA1, MRPS18A, PDK2, SLC25A18, MGME1, NFU1, COX14, MRPS17, TST, TRMU, AGMAT, ARL2, MRPS28, FPGS, MT-ND2, ISOC2, PRELID3A, NDUFA1, PPM1K, LIG3, DNAJC4, MTERF1, TIMM29, MRPS14, RIDA, MRPS24, MFN1, SLC25A48, MMAB, CPT1B, DUT, MLYCD, NSUN3, LDHB, HIBADH, AKAP10, ATP5MK, MECR, ATP5MC3, NME4, CBR4, DMGDH, TRMT5, MCRIP2, SDHA, BOK, FASTKD1, NUDT8, ALDH1L2, TRIAP1, IFI27, OSBPL1A, PREPL, COQ7, MRPL2, SPR, PGS1, AURKAIP1, CYB5R3, SPATA19, PTCD3, SUPV3L1, NDUFS7, PDPR, RMDN3, SFXN1, CASP8, LDHD, DDX28, CYB5B, SARS2, HSPA9, TRMT61B, GPD2, CYCS, AIFM1, COX15, DHTKD1, CARS2, AHCYL1, NDUFA7, BCL2, ATP5MC1, MTERF4, DGUOK, CS, AGXT2, SLC25A27, L2HGDH, ACOT11, BAD, NDUFA11, MAVS, HEBP1, PDHB, SIRT3, HSD17B8, PNPLA8, HTRA2, MRPL51, CMC2, PDK1, LIPT1, ACCS, ECSIT, SLC25A15, GFER, MRPL37, ERAL1, COQ6, DCAKD, MRPS27, TMEM65, MTO1, MRPL19, MRPS18B, SDR39U1, TK2, FAHD2A, MRPS35, COX6C, TOMM70, TIMM13, GTPBP6, MIMS1, MRPL30, MTFP1, PLPBP, LETM1, AIFM2, MTHFD2, COX5A, PRDX5, NIPSNAP3A, PRXL2A, MSRA, IDH3A, ARMCX3, UNG, CDK5RAP1, SLC25A20, MRPS15, PET117, SNAP29, MT-ND6, ANGEL2, ALDH5A1, MTHFS, BOLA3, NDUFB7, MRPL20, COXFA4L3, PRELID2, SLC25A36, POLG2, COQ10B, TUFM, NDUFAF6, ETFA, TTC19, GPAT2, LAP3, ATP5F1D, ATP5MF, SND1, NME3, HDHD5, GSTK1, TIMM22, PDSS2, GLOD4, LIAS, MRPS23, BOLA1, TMEM70, MRPL33, SDHAF4, GARS1, HSD17B4, ADCK1, C8orf82, IMMP2L, MGARP, ABHD10, NDUFA3, MRPL54, QDPR, CHCHD1, OXCT1, BID, ACSF2, BCKDHB, GRPEL1, PTCD1, ACADSB, ABCB6, AK2, SHMT2, ECHS1, GFM1, LYRM7, MRPL35, MRPL21, HSD17B10, SDHAF3, MTHFD1L, FKBP8, THNSL1, TFAM, MRPL16, IDH2, TAMM41, ALDH7A1, MMUT, CA5A, COX11, AARS2, MRPL14, NDUFS6, MTCH1, MRPL40, COX7B2, RMND1, ACADL, MAIP1, SPG7, TRUB2, COA8, MT-ATP8, DBT, DUS2, RPUSD3, CYP24A1, COX7A2L, GCAT, CMPK2, FAM162A, PITRM1, NLN, TIMM17B, MRPL46, FDPS, NRDC, FDX1, METAP1D, NDUFAF4, COX10, PDP1, RBFA, NT5M, THEM5, NDUFA5, ALAS1, COX5B, PLGRKT, NDUFA12, SLC25A14, MT-ATP6, C1QBP, NDUFAF1, MT-ND4, POLQ, UQCC4, STYXL1, ROMO1, ACP6, LYPLAL1, KARS1, PDK3, COX6A2, STOML2, NAXD, MRPL23, SLC25A13, TOMM5, ARF5, OCIAD1, NIF3L1, NMNAT3, MTG1, ETHE1, NDUFB11, TEFM, SDHAF2, IDE, GLDC, MRPL41, AMT, CRLS1, SLIRP, OGDH, CYP27B1, MFN2, RARS2, GHITM, EXOG
Column: 12967_2025_6287_MOESM1_ESM.xlsx-Sheet1-Supplementary_Table_1_mitochondrial_genes

Paper: PMC11887229
